Paper: PMC3010689
Source: Rummagene, which extracts columns of genes from supplementary tables. Genes are given as human symbols even where the study used another organism, and not in the table's order.

Column: JBB2010-690925.nxml--Protein_Symbol
Caption: interacting partner, respectively. 10 following proteins with the highest participation in these linear paths (**Table 3**)  The top 10 proteins that participate in 7176 linear pathsARSMAD2MDM2NR3C1MAPK1PMLHDAC1UBE2ITP53JAK2
Genes (29): AKT1, AP3S1, IGF2, SOCS1, INS, PIK3R3, IRS2, IGF1, ENPP1, IRS1, IGF2R, PDPK1, SORBS1, GRB10, FOXO4, BAIAP2, PHIP, AHSG, IGFBP5, BCAR1, INSR, PIK3R1, IGF1R, GRB2, SIK2, TSC2, AKT2, GAB1, CILP

Column: JBB2010-690925.nxml--Proteins
Genes (10): TP53, MDM2, PML, NR3C1, MAPK1, AR, SMAD2, UBE2I, JAK2, HDAC1

Column: 690925.f1.xls-Process-AHSG; 690925.f1.xls-Function-AHSG; 690925.f1.xls-Component-AHSG
Caption: Supplementary Material: The first three pages of the following excel file includes the annotation collection table which is composed of the GO annotations of the core proteins in terms of biological process, molecular function and cellular component, respectively. The fourth page includes the reconstructed insulin signaling network consisting of 10401 binary protein interactions among 3056 proteins. The fifth page includes the insulin signaling network functioning in glucose transportation consisting of 2887 binary protein interactions among 498 proteins  Click here for additional data file
Genes (29): IGF2R, PDPK1, GRB10, CILP, IGFBP5, SIK2, PHIP, PIK3R3, IRS2, AP3S1, IGF1R, AKT2, SOCS1, BCAR1, ENPP1, AKT1, GRB2, FOXO4, INS, GAB1, SLC2A4, IRS1, IGF2, IGF1, PIK3R1, INSR, SORBS1, BAIAP2, TSC2
